Gene lists read by software from the paper's tables and supplementary files (Rummagene). Names were converted to human gene symbols, whatever the organism studied; row order is not kept.

Genes (1921): CGGBP1, TGFBI, GET3, AUH, ZNF521, UBXN7, CAMSAP1, EXOSC6, NME4, SNX5, OCIAD1, EIF2S1, CPSF6, TP53I3, HSPH1, VMA22, TM7SF2, JAM3, CPT1A, SUGT1, APRT, CALB1, SORBS3, AGO1, SRSF12, SF3A3, DTD1, UBA6, ELOB, MSI2, RALY, GNA13, EIF5, NDUFA13, ATP6V1H, HSPA12B, SEPHS1, SNX3, FBN1, REEP3, HACD3, TUBB6, PRCP, RAI14, SYNPO2, FUBP3, RPA2, MRPS24, HSPA13, TCP1, DIS3, GNB2, ETFB, SF3B5, CPZ, MGST3, FAF2, KAT7, BAZ1B, NRM, MRPS35, MTDH, RAB11B, DPYSL2, TBC1D10B, ESD, HSD17B8, CNN2, DPM1, PDLIM5, METTL26, NDUFV3, RPS19, PSAP, RNF170, COX6B1, NSFL1C, MRPL49, NDUFB3, FKBP7, LRRC57, TOMM20, SGSH, RBBP7, PDCD5, AIF1L, INTS3, XPOT, P3H2, BIN1, ACTR10, SNW1, PLOD1, ZRANB2, FMOD, TTN, CCT8, RPS13, KARS1, THOC1, ARL6IP5, GNE, PLXDC2, UBE2V2, STOML2, MAGT1, TGFBR3, UBE2L3, CCAR2, JAGN1, COX7A2, LBR, BCL2L1, ZMPSTE24, LGMN, GRHPR, GFM1, CSE1L, CPSF3, HPRT1, PPIG, NCAM2, NOL4L, PPP1CC, IDH3G, ALDH9A1, CHCHD3, TIPRL, EDC3, ATP5MG, TP53I11, LIG3, AP3D1, PKD2, NPC2, SAP18, ROCK2, CGN, CNOT12, ALPL, UBTF, KDM3A, PDHB, RHOC, TMEM165, CAPZA1, DIABLO, SMARCA4, TMX3, BRD4, MTMR1, NUP88, MRPS34, UBQLN1, LAMA1, MME, MPG, TCEA1, UQCRC2, ELOVL5, SV2A, SEC62, NPM3, XPO5, UBE3A, CPD, PPHLN1, CPE, GANAB, SULT1E1, PRMT5, RBM4, HDHD3, NEDD4L, NUP210, PRUNE1, ATP6V0D1, SSR1, UBE2O, PPIL1, ACAT2, ERLIN1, PFAS, SLTM, COL18A1, MRI1, GCA, KRT18, KIAA1217, FZD2, BET1L, RPN2, TPBG, CALU, CERT1, TSLIG3A, SUPT16H, CHD3, MAGI2, FTH1, SUPT4H1, ZC3H13, DTYMK, CEP41, IPO7, SAP30, ACP2, PTGFRN, CUL2, GSTP1, TTC38, ATP1B1, RPL30, SMCHD1, VPS18, PPID, CCT3, MRPL19, CMBL, ACADSB, THEM6, SKP1, TMSB10, OLFML3, MFAP1, IFT25, DDX17, GMPS, POGLUT3, ANP32E, GOLGB1, LSM3, CWC27, LETM1, MRPL17, HNRNPK, ABCF1, MRPS23, POMK, SAMM50, SEC61A1, THOC2, DHRS7B, FUNDC2, STXBP1, HIP1R, COPS8, VEZT, H1-2, STXBP3, RPN1, DBT, EBP, CRAT, ACP1, VAT1, ATE1, PEF1, VAPA, ANXA7, ANK3, OGT, GLIPR2, ADCY1, ABCF3, EFNB1, SLC44A1, NDUFB7, AGPAT4, THRAP3, PCYOX1, RSU1, RHOB, PRDX1, LSM12, SBSPON, TBCD, EPPK1, NRIP2, PDZD11, AMPD2, SORBS2, SSR4, PUM1, EPB41L5, RWDD1, DDOST, ILF2, DCUN1D1, TMEM106B, SLC12A2, TAGLN3, GTF2E1, ZC3H15, MAN2B2, MACROD1, DPYSL4, SLC25A20, TMED4, HNRNPD, UBE2I, IARS2, BPHL, DOCK7, NAP1L4, COPS6, HOXA10, BASP1, ATP13A1, KLC2, STAT6, RTCA, PRPSAP2, SLC25A3, RAB25, PLEKHA5, DNAJC7, ECHDC3, ACADVL, JUND, SWAP70, SRP9, UGP2, LMNB2, MPP2, RHOT2, ACAT1, ARHGAP28, LXN, RPA3, ENO3, VPS36, PRPF8, FUS, XXYLT1, AIP, SLC25A1, ARHGEF12, PSMB1, NOVA1, GOLGA4, ITFG1, CANX, USP11, BCAS2, WDR3, IRGQ, ASPN, ATP5MJ, NAV1, CCT7, LGALS1, TXN, NRF1, CCS, CMTR1, CCAR1, DYNLL2, MMUT, IST1, COX6C, PUS7, NOL10, PIP4K2B, NPHS2, MPDZ, YWHAH, RDH10, MARCKS, PAFAH1B3, TMED5, TMEM231, MAPK15, IQGAP2, CARM1, BUB3, CTNNA2, MED1, SDHB, CLINT1, LARP7, CADM4, CBX1, MOXD1, HMGCS1, PTGES3, MGST2, ACTC1, SLC25A24, HSDL2, ETF1, PCMT1, GSTM3, SUCLG1, PFN1, IDH2, PPP1R12A, RPL11, CRYZ, NOP58, PSMB3, UQCR10, SCAMP4, PHB2, TSFM, PCK2, CIAO1, NUTF2, KBTBD11, ASAH1, GDI1, NPNT, YWHAG, TUFM, MAP1LC3A, ATP5F1C, TRIP13, CREB1, SUPT6H, SNTB1, PPA2, PAK2, ARPC2, TOLLIP, KIN, HMOX2, VANGL2, SEC24B, AIDA, AP1G1, GOPC, NID2, GDAP1, KDM2A, NRAS, NMNAT1, HK1, RSL1D1, ECHS1, UBXN4, PDLIM2, BPNT2, ACSS3, PHF6, BCAT1, CIRBP, RPS9, ZC2HC1A, DDX18, SMC3, SMG9, COL1A1, MT1G, RRM1, USP14, MRPL48, NUP50, SEC16A, GRIPAP1, NDUFA11, GALNT2, UBXN1, DPYSL5, HMGA1, TECR, SMARCE1, NRCAM, POLD3, PCNA, BZW2, NAT14, EIF3L, TPD52, GULP1, PKP2, MEST, EPB41L1, ACYP1, MAP7D1, ARMCX2, PA2G4, COIL, VPS39, CDK5RAP3, CSTF1, SCLY, ALG12, LRRC17, IGF2BP2, EEF2, AIMP1, CYB561D2, EFNB3, KDM1A, ITGA1, TMSB4X, ZNF326, GRPEL1, TST, ISYNA1, COXFA4, WASF1, SRSF10, LAMP1, DLGAP4, MCU, RPL35A, IQGAP1, PRNP, MBD3, APP, CHCHD6, TJP1, ATP6V0C, CYB5R3, RAB7A, CPS1, CRABP2, ABHD11, EPCAM, EHBP1, ATP1B3, RHOT1, CHMP2B, SNAP23, FNDC3B, PUDP, PSMD12, OS9, GTF3C3, FAHD1, ATP2C1, IKBIP, TRIM32, TUBAL3, DCAF7, RIDA, DNAJC13, MXRA8, MAPT, NAP1L1, SPATS2L, SURF4, GGH, CNRIP1, MAK16, MRPL38, COQ5, CPNE1, PAF1, ALG11, TRAM1, CLPTM1, ARVCF, GPC4, SENP7, BOP1, CRB2, SPTLC1, VCAN, GTPBP4, MAD2L1, ATP5F1D, MANBA, HTRA1, ATP6V1F, AASDHPPT, HEXIM1, ALDH2, PPP1R11, MTCH2, ENDOG, CUL3, MECP2, DGKK, TAGLN2, METAP2, AKT2, STX12, INF2, HIBCH, GNG12, HNRNPL, SOAT1, THSD7A, LMAN2, PPM1B, RFC3, LAMP2, DCTN5, CNTFR, MRPL11, MIA3, COL6A1, ASH2L, SEC22B, PC, GLRX, LAMTOR4, DDB1, HUWE1, FEN1, PDK3, POGLUT2, NOS1AP, ABAT, PSMC1, UBL5, P3H4, NUP62, RRAS2, AAK1, GNPNAT1, NT5DC3, TRIM33, CWC22, MRTO4, DAD1, EIF6, CBX3, EIF3J, TTC28, SQOR, PCNP, APOE, BAG6, S100A16, IGFBP7, DLST, SMARCA1, SND1, SPARC, EIF3E, HSD17B12, TMEM205, PLD3, PLTP, S100A4, MYO5A, UBA2, OGN, TPP1, PSMB2, ERGIC1, CTBP1, TSPAN9, MFF, HCFC1, COPS4, MAPK1, ADK, LNPEP, FKBP8, PTBP1, CD200, GNB4, TBC1D24, LUC7L, SF3A1, PTPA, COL6A2, NDUFB6, PEX14, HACL2, ARPC1A, TMEM119, MYL6B, PSMD1, NUP155, COL5A2, CFAP99, CCDC22, MRPS18B, RPA1, H2AC21, SARM1, RCC2, STAT1, MIF, DNM1L, RAB18, STK39, STMN1, AGL, ADAR, MRPS27, IPO9, WDR82, TMCO1, PSMC3, VDAC1, GPHN, LACTB2, VPS45, ERLIN2, EIF3D, AMT, PPP6C, SKIC8, MRPL45, PRPH, C1QBP, RPS21, PSMD4, FKBP15, PCYOX1L, PRMT6, ANXA11, PDCD6, PON2, PGM5, LRPAP1, XRCC1, ITM2C, ATP5PO, ARL3, FBXO17, LRP2, SCFD1, BSCL2, C8orf82, IFITM3, CNPY4, OAT, ARF6, STAU1, MYH10, RAB34, RSF1, CHD4, PPWD1, ACSF3, RPL10A, EEF1D, CEP170, PHYHD1, AKR1C1, BGN, CYB5R1, GPAA1, XRCC5, MATN2, MCM7, DOCK1, DNAJC11, DARS2, SLC30A1, ARL6IP1, SF3B6, SGTA, PSMB4, PSMD3, UBXN6, ZC3H14, SLC35A4, CYCS, FSCN1, RPL28, MT2A, ARHGEF2, DOCK11, TRIM27, SAFB2, MDK, FADS2, SPTLC2, RANBP9, DERL1, SEC23B, MFGE8, MOGS, PARP1, CBR1, UQCC2, SYNPO, BLVRA, PMVK, PGD, ACO2, MRPS30, MVK, RPS29, HM13, RMDN1, FKBP2, ACTR1B, DEPTOR, THY1, LAMTOR2, TBCB, SLC25A12, OSTC, CDK5, CD99, PSMA3, PMPCA, ALG8, PDCD4, HSD17B10, TUBGCP3, TPRKB, INTS4, COPB1, SCD, KATNAL2, SFXN2, ALDH16A1, PCNT, CAMLG, PKN2, TRIM25, H1-0, ADISSP, GABARAP, JPT1, SLC25A13, ARL8A, YBX3, SUOX, CTPS1, YKT6, FAM91A1, HSPD1, NCSTN, HEXB, DCTD, COL3A1, MYADM, SDF4, ARMCX3, SPCS2, AIMP2, NDRG2, ANKRD28, IDUA, QTRT1, COG7, DNAJC1, GNAI3, MRPL41, U2AF2, VTA1, PLXNA3, CHMP4B, ZC3HAV1L, ZNF423, ACSF2, GLYR1, REXO2, NARS1, COPB2, MSMO1, CACYBP, MRPS22, ANXA6, PTBP3, ADAM10, DCN, LRRC59, ENY2, ARMC10, MAPRE3, EPM2AIP1, TRIM23, FHL1, FLOT1, MRRF, TRIP12, ARFGAP2, MRPL2, SRPK1, PUF60, MAT2B, RPL9, FARSB, NDUFA2, KHDRBS3, RFC5, L1CAM, SPINT1, CRELD1, RBM15, EIF4E, CLIC4, TSPAN14, YTHDC1, LRPPRC, DUSP3, TUBA1C, XRN2, VPS25, FASN, ARPC3, GCDH, BKGD, RPL14, EMSY, HSPBP1, RAB35, DDX6, SCARB2, GPX7, CSRP2, EEFSEC, VDAC2, DHX8, SSRP1, DAG1, ATG3, OGA, WDFY1, CPPED1, AFG3L2, CYB5A, CRISPLD1, OXA1L, EGLN1, NCAM1, COLEC12, RBM3, NELFCD, ENAH, TLN1, RARS1, NOL9, NENF, MKRN2, CMAS, FAH, PLOD2, POP1, MRPL21, OCIAD2, RPL5, MRPL58, ANP32B, PSPC1, SLC27A2, GATAD2A, DAP3, MCCC2, ITGAV, COQ9, RAB13, NHEJ1, NAA20, PSMA4, SELENOH, ABRACL, APEX1, CRACD, KPNB1, UQCRC1, CMIP, AHCY, NDUFS1, HSDL1, LEMD2, FABP3, CFL2, SFXN3, ROBO2, FYTTD1, PRKDC, PPP1CA, TIAL1, CNBP, USO1, CNTNAP2, CRABP1, MYL6, SIAE, PSMG2, UCHL5, RTN1, CHP1, PTGR1, PRDX3, NUP37, YTHDF1, MIOS, GBE1, HSPA8, SNX7, RPL29, H3-7, G3BP2, CNOT1, RUFY3, CENPC, GOLGA3, NDUFS4, TPP2, CNN3, PSMD13, TMED1, GDI2, HPF1, NDRG3, DDX27, MAPRE1, NTM, LUM, GSTA4, MCM5, YIF1A, TRIM2, AP3B1, YWHAQ, PPM1G, NDUFA9, PES1, SPTAN1, FAM3C, RBP1, EDNRA, SLC25A5, NUP153, TOR1AIP1, DDX54, SMIM1, SRSF1, CPT2, DCTPP1, NCAPD2, ERP44, FREM2, FTO, THYN1, TSSC4, ZYX, NECTIN2, MSH2, IRF2BPL, LCLAT1, EMC1, PPME1, ADD3, PDS5A, MGMT, SNRPD2, PRXL2B, DHX16, CHTOP, CDC42EP1, PLIN3, ECI1, AP2S1, CYBC1, USP10, RAPH1, RCN2, AGTRAP, RUSF1, SEC61B, SFXN1, RPRD2, RTN3, PTBP2, EIF2S2, NOP16, STT3B, TMED8, TXNDC12, COTL1, C7, PODXL, ZNF532, PDCD10, PSMD11, EXOSC9, SCAMP2, ENO2, CLPTM1L, CD46, CHORDC1, H1-5, NPEPL1, HNRNPF, TBC1D13, MGST1, RAP2C, PRKAA1, VPS26A, UBLCP1, ATP6AP2, SPOCK2, EMC3, COL1A2, SEL1L, FDFT1, MRPL39, TOMM70, GABARAPL2, FAM169A, EIF5B, FXR1, C5orf24, POLR2E, KIF2A, ACTR1A, FERMT2, SSR3, SRRT, PSMA5, MBOAT7, ATAD1, PSMD5, DCPS, HNRNPU, PRPS2, UBE2M, MAOA, ERCC1, SPCS3, UQCRQ, DNMT1, NECAP2, HDHD5, HNRNPH3, RBM27, RALA, PCYT2, GNAO1, PAAF1, ARPC5L, EPHX1, SEMA3C, EIF4EBP2, DHCR7, CRMP1, ECH1, CISD1, TFAM, LAMB1, PRKCSH, RPLP1, OGDH, PSIP1, ADH5, RAB23, CDC5L, ABCE1, BLMH, DHRS1, WNT1, SMPD4, IGLON5, AKR1C2, DDAH1, ARL2BP, MAP1S, AGRN, KRT1, EBNA1BP2, CLTB, COX4I1, CENPB, DKC1, LSM14A, RTF1, CLDN6, SLC37A4, CCDC86, LRATD2, TCERG1, NDUFA5, CAD, CLYBL, SFPQ, GDPD1, TLN2, DHX29, MYH14, RMND1, SCIN, RER1, RETREG3, EMC2, THSD4, CASP6, FADS1, LPCAT1, EPHX2, PLEKHA7, RPF1, HTATSF1, SAP130, AIFM1, UBR4, TMEM201, FNBP1L, IDI1, CNP, NUDT16L1, NUP205, RANBP1, UBQLN2, LIMA1, ASPH, YJU2, ACAA2, HDDC2, GPX8, PTDSS1, ATP6V1E1, ZNF618, ALDOC, ARL1, LPCAT3, DYNLT1, MDH2, PEA15, UFC1, STRN4, PGP, PSMD14, ATP9A, PSMC4, GAP43, LLGL1, NDUFV1, SPTBN2, YIPF5, NDUFB10, SAMHD1, GPC3, WNT5A, MEAK7, MRPL37, PITHD1, TMEM192, WDR77, DHX15, VRK1, LGALS3, EIF2AK2, MIX23, SCP2, MSI1, CAPN1, SFN, RPS5, TXLNA, HADHB, SEC11C, SNX1, TSPAN6, FLOT2, MT1F, SON, BLM, HNRNPDL, RCN3, IDE, LYPLAL1, NDUFB4, RPS2, RPS15, CERS2, CAPS, ARF5, GSPT1, ACADS, RPS12, NCLN, HAT1, BCAP31, BCLAF1, LAS1L, SKIC3, RRP12, HDGFL2, SF3B4, PDAP1, RAB2A, UBA5, EIF1AX, MCM2, PIGU, TMEM63B, TIMM50, ITGA3, CPSF7, RCOR2, B3GLCT, S100A10, MRPS14, NIPBL, PDK1, SMS, TMED10, SRRM1, SBDS, IGFBP5, TUBB3, GPC1, PPM1A, RHEB, RPS6, CS, LMNB1, ZNF362, CCT4, CTPS2, EXOC4, PRXL2A, NDUFA7, CSPG4, PSMC2, STRAP, SYNE1, CTSC, LOXL2, SF3A2, ACAD9, STK38, NDUFA8, UBR1, SSBP1, RDH11, GCHFR, MAP2K1, LEMD3, PPP3CB, SNRPD3, CKAP5, LANCL1, MICU1, WARS1, ADAM17, MRPS31, EFL1, RBM42, HIBADH, ACAA1, MRPL27, FUCA2, PRKRA, VBP1, EXOSC7, CYC1, EGFL7, ACSL3, CELF2, HINT2, ERMP1, COL21A1, AARS1, NXN, RPS3, SLC38A10, LSM14B, NDUFA12, SEPTIN2, PRPSAP1, TMTC3, ELP3, HINT3, NAPA, ALG1, FDPS, DCTN6, SLC16A3, FLRT2, PLEC, TUBB2A, CARHSP1, NUMA1, PLS1, DDRGK1, SPRYD4, ST6GALNAC3, ITGB3, MRPL28, SRP14, APPL2, CD99L2, CDC16, CD2AP, SIN3A, DHRS3, DBNL, STT3A, AMACR, ATPAF2, PITPNB, LPP, CEP57, WASF2, CUL5, VIL1, SDCBP, GPD1, SNX2, GNPAT, TIGAR, GALE, TMEM11, MRPL16, MLEC, TBCA, TMX2, NIPSNAP1, PDE6D, NT5DC2, EVL, NNT, DCTN4, CRYZL1, TBCE, NME1, ACOT7, PALM2AKAP2, PSMD7, ARSB, LGALS2, COPA, RANBP6, AK3, GNAQ, RBMXL1, HMGN4, UQCRH, DDN, PGRMC1, NDUFS5, BANF1, SMARCA5, SNRPE, AP2M1, CTNNB1, CBR4, CACNA1A, EPB41, MRPL43, SNX8, NUDT3, COA6, FBL, CBX8, ARRB1, LMAN2L, GORASP2, RABL3, STRA6, HTRA3, SDF2, MRPL23, PPP2CA, SYNGR1, ITM2B, DBN1, BAIAP2, RAB14, CNOT10, CD63, PDXP, INA, LONP1, ALDH4A1, EIF3M, MAP2K6, HSD17B11, TFRC, TRIM28, AIG1, ZCCHC8, MARS1, COL16A1, CDC73, SMARCC1, SAE1, TNIK, PGRMC2, ATP6V1A, RAB21, ABCB6, DDI2, SRSF7, MRPS33, GAA, LGALS8, SFRP1, SNTB2, NDUFS6, WDR91, LRP1, G6PD, LDB1, NPHS1, COPS2, P3H3, CD81, NCALD, PPP1R18, RNPEP, INPP4A, RANGAP1, KRTCAP2, RPS7, NUDT19, EEA1, PRPF19, SPINT2, SNRPD1, LRRC1, MYBBP1A, CPVL, SDC2, P4HB, STON2, F11R, TTC1, LMCD1, NONO, NES, PARD3, MRPS10, FKBP3, ERAP1, SF1, VRK3, SNRPA1, LYAR, MYH9, CACNA2D2, CAND1, LMNA, DHX30, RYBP, IMMT, ALG3, EPS8L2, RAP1GDS1, RBBP5, SNCG, ALDH18A1, FIP1L1, PLPP3, PGM1, DLAT, CHLSN, CHD1L, TMEM245, ITGB1, SPCS1, EXOSC10, PSMD6, CASK, FAM162A, STAM, CPSF4, PFN2, DCX, DPCD, GATM, ENOPH1, CRKL, RBM17, SLC25A11, KPNA3, FXR2, PEX5, KGD4, GLB1, PTCD3, FBLN1, RPS16, IFT27, PTPN1, CXADR, TMPO, EXOSC2, UBQLN4, LZIC, SLC27A3, UFM1, VASP, ALDH5A1, SCAMP1, RRS1, HSPA14, PPL, REEP5, MRPL15, PTGES2, CHID1, CLU, RAD50, CCDC9, ANXA4, PRKCI, RNH1, SH3GLB1, POGZ, ARFGAP1, DCXR, MAP4, AGPAT3, FCGRT, DNAAF5, PTPRG, NUP43, EEF1G, RAB3GAP1, LAMB2, MEX3A, LSAMP, ALDH7A1, PHF5A, CGNL1, RARS2, RPS25, CLN5, GEMIN5, ZNF687, HOOK1, EMILIN1, UFL1, VAPB, WDR70, RCOR3, RPL22, MT1E, HDAC2, HMGB2, CRIP2, VDAC3, TMA16, SLC12A7, SLC2A1, ENDOD1, SF3B3, EIF2B1, MTX3, TPM1, MRPL33, GRB2, DPYSL3, WASHC5, CLEC18A, GSPT2, EPS15, PAXX, CTBP2, LAMC1, CLNS1A, PPAT, NASP, MACROH2A1, MCRIP1, RAB4A, IPO5, NDUFV2, LGALS3BP, GART, NOP10, TRMT112, MRPL3, RECQL, HSPA12A, TINAGL1, EHD4, MARCKSL1, NEDD8, KHSRP, IRF2BP1, CDH1, ASRGL1, EHD1, TSPAN18, CISD2, MACROH2A2, PSMB5, NDUFA10, MYLK, DGAT1, ME2, ENTPD5, RABEP1, YIPF3, TPPP3, NID1, GTF3C2, COL4A2, CHMP6, ALYREF, NAPG, PSMC5, MTX2, SRPRB, NDUFS7, NCDN, DLD, TMT1A, VSNL1, CDC23, TMED9, PALM, OBSL1, CAMK1D, BCAT2, MRPL4, PSPH, NSF, GLG1, FKBP4, RAB10, PDE5A, GPS1, SDHC, DNAJA2, PARS2, PDLIM7, ESYT2, IGF2BP1, PFDN2, ITGA6, MYL1, IGF2BP3, CFDP1, KIRREL1, PAFAH1B1, HSD17B4, AGMAT, SRSF9, MRPL22, DRG2, TMBIM6, MTHFD1, VARS1, GAR1, CELF1, PDHX, LRRC47, LSR, HP1BP3, PRKACB, CLIC1, ERGIC3, EMILIN3, MTA1, NDUFA6, TOMM40, ETFA, CENPV, MAPRE2, COL12A1, HSPG2, PEX11B, UBAP2L, PGAP1, VPS33A, SNX6, AKT1, PREP, PITRM1, P4HA1, CD47, MRPS5, ILF3, GLDC, SLC25A6, NDUFS2, PPP1R21, NELFB, MAVS, HIP1, SRP68, PAICS, THUMPD3, UNC45A, NOC3L, IGF2R, SNX4, WRNIP1, SCRN1, SEC31A, DUSP23, EIF3K, RPL18A, AHSA1, ABCD3, NDUFS8, TTLL12, MIPEP, AHCTF1, ACAD8, NHERF1, HEXA, TRIR, TM9SF4, DNAJC3, HRC, PSMB6, ESYT1, SGCD, MOV10, TRAP1, SORT1, MACF1, CPXM1, ELMOD2, PDLIM4, MLLT1, BIRC6, CAPN5, DNMT3A, KPNA4, NAE1, CARD19, VAMP8, SEPTIN11, MANF, DDX46, M6PR, RNF2, DLG3, SIRT5, LASP1, TENM4, HMGN5, TOMM34, GATAD2B, ZNF346, COL4A1, COPE, GOLIM4, PDIA5, TXNRD1, FUCA1, ZNF316, ETHE1, USP7, PPP1R7, IGFBP2, MVD, SRP54, MAPK14, RAB11FIP1, DSG2, JUP, ZNF579, THOC6, LSS, FTSJ3, RPS8, COPS3, ARPC5, RUVBL1, ARHGAP1, JMJD6, MCAT, PANK4, AGFG1, NOP56, TXNL4A, PNN, PURA, CDC42EP4, SMARCD1, SLC3A2, ARIH1, MAOB, EIF4A2, TMEM35A, GOLPH3, NDUFAF2, NSDHL, NUDT1, ANXA1, NR2F1, RPS23, LAMTOR1, RPL19, ATPAF1, PRAF2, PDS5B, PAK1, NUDT2, COA3, DBI, ENPEP, PNKP, GOT2, CTSZ, PLCG2, CDS2, SRM, PYGB, PIP4K2C, LSM8, DCPH1, PSAT1, CLTA, SLC75A1, UQCRB, MTX1, CPQ, PGM3, SLC30A7, ANKMY2, MRPL1, NT5C2, CYP1B1, NOL7, G6PC3, SEC23A, POSTN, FDXR, ARHGAP5, COX15, HADHA, CDIPT, MRPL24, GSK3B, PQBP1, PGM2L1, PBXIP1, COX7A2L
Column: jciinsight-11-194759-s144.xlsx-Supplemental_Table_4-Unnamed_14

Genes (325): FHL2, TENM4, PRKAG2, TCIM, LYPD1, KCNMA1, OSR2, JAG1, NAV2, TBL1Y, MYOCD, LEF1, CD24, RFLNB, NCKAP5, MRO, NET1, NID2, TIMP3, RASSF10, TCF21, GATA3, MED12L, SLC12A2, CAVIN2, APCDD1, CTNND2, HOXA11, DHCR24, SLC5A7, TTC6, WFDC2, RAPGEF5, EBF2, CSMD1, SLC16A1, BCL11B, SLC29A4, FOXF1, EFNA5, GUCY1A2, PHACTR1, MYO10, ADAMTS1, SLC44A3, PTTG1, LGR5, HCN1, ATRNL1, CDH12, THRB, MAF, MTUS2, HSPB6, BMPR1B, DCDC2, POLQ, ANXA1, PTCH1, JCAD, GPAT3, HTRA1, LIN28B, TUBB2A, SALL4, EPHA3, HLA-DMB, IGDCC3, PHYHIPL, LAMA1, PTPRK, EPHA4, MAML3, TMEM132C, SRGAP3, MEX3A, UGT2B7, SOX11, FRY, HEY2, ABO, TCF4, KCNC2, MARCKS, SLC25A45, NOTCH3, PCDH11Y, LMX1A, CAV2, LYPD6B, ENTREP2, KCNQ2, BRINP3, MAP3K1, ESAM, NELL2, SVIL, GMPR, MECOM, HEPACAM, UBE2M, SLC38A1, SEMA6A, ANK3, GDNF, ABCC9, BLVRB, PCDH11X, PKIA, ZNF501, GJC1, S100A10, GREM2, MEST, ISL1, EPHB4, PTPRR, NLRP1, ZBTB16, COL4A2, SH3RF3, SLC35F4, EPHB1, GABRB2, FSTL4, SDK1, SLC2A13, TIAM1, SOX2, ZFPM1, CDKN1C, PDE4B, GXYLT2, VEGFC, RRAS, SYN3, IL1R1, HMGA2, NHSL2, PIK3C2B, CD22, NKAIN3, WSCD2, KAZN, ZNF536, CHST9, HSPG2, FZD10, COTL1, CCDC85A, TLE1, TPPP2, RFX4, TM4SF4, HOXD11, BRIP1, SPOCK3, INPP4B, CLEC4M, NLGN4X, ATP13A3, MYT1L, FAT3, PHLDA1, PLK2, PDE3A, BMP4, ADAMTS16, ZMAT4, FOLR1, MRAP2, TOX3, PCP4, KIAA1549L, DIPK2A, PTH1R, E2F3, PDGFRB, PCDHA12, ITGA8, MAP3K5, DTL, KLHL14, SUGCT, SLCO1B1, DAAM1, GREB1L, ADGRD1, TENM3, NOTCH1, GRIN2A, CDH6, FLNB, VEPH1, CHST2, STMN2, CHMP4B, CD200, MAOB, GPRC5A, ST8SIA4, ANKRD6, MAGI1, UHRF1, EVA1A, STRA6, AFAP1L2, SLC1A3, COL13A1, TOX, DUSP6, ADGRL3, C14orf132, LHX1, OCA2, TRIM71, PRAG1, ARHGAP10, CTNNA2, LMOD1, ADAMTSL3, ENPP2, CA12, NTN4, KCNT2, DCC, NHERF2, SRRM4, PTPRZ1, LRATD2, INAVA, PDGFC, PTPRG, IGLON5, LRCH1, ST8SIA2, ARL4C, GLIS3, MYOZ1, PAX8, DPYSL5, TUBB2B, LRRTM1, S100A7, GRIA1, SORBS2, EYA1, DBP, HUNK, MDGA2, MYRF, GRB14, NLGN1, ZIC2, ADRA1A, CAV1, HMCN1, PROX1, MBOAT1, BCL11A, ARNT2, NUAK1, PREX2, AQP4, CLMP, ADARB2, NRP2, EMP3, SLIT3, EDN3, IL1RAP, EZH2, C14orf39, TPPP3, IGFBPL1, FREM1, DHRS2, CYYR1, ECE1, KCND2, LAMB1, ANKRD33B, SGCD, COL23A1, ZIC1, CNTN5, LAMA2, SLC7A11, CENPK, ZNF703, APBA2, NRP1, KRT8, TPD52L1, EPS8, SMOC1, DAPL1, TESC, BMP5, GAL3ST3, NEFM, PRSS23, PRR16, GREB1, TMEFF1, PELI1, PDE1A, RORB, LIX1, HEY1, TAGLN3, CDCA7, GATA2, SPAG17, NRG1, FSCN1, PCSK5, ADGRG6, TMEM108, MCTP2, TMEM169, RHEX, HS6ST1, CPED1, TXK
Column: jciinsight-11-194759-s146.xlsx-Supplemental_Table_6-Supplemental_Table_6_Differential_expressed_genes_identified_in_single-cell_RNA-seq_experiment_comparing_mutants_with_isogenic_controls; jciinsight-11-194759-s146.xlsx-Supplemental_Table_6-Unnamed_7

Genes (5): COL4A3, COL4A1, COL4A4, COL4A2, COL4A5
Column: jciinsight-11-194759-s148.xlsx-Fig_1I-Unnamed_0

Paper: PMC12892906 (part 2 of 2)
